Paper: PMC9832671
Source: Rummagene, which extracts columns of genes from supplementary tables. Genes are given as human symbols even where the study used another organism, and not in the table's order.

Column: 13018_2023_Article_3512.nxml--Biomarkers
Caption: concentrations of the following cartilage degradation markers were measured: matrix metalloproteinase (MMP)-2, MMP-3, MMP-9, MMP-**1**  Sample dilution and validation of immunosorbent assayMMP-2MMP-3MMP-9MMP-13TIMP-1TIMP-2COMP
Genes (6): MMP13, MMP9, MMP2, COMP, MMP3, TIMP1
